Paper: PMC7468106
Gene lists read by software from the paper's tables and supplementary files (Rummagene). Names were converted to human gene symbols, whatever the organism studied; row order is not kept.

Column: 41467_2020_18180_MOESM3_ESM.xlsx-AI_GENES-ENSG
Caption: We identified 3**1**  Supplementary Data 1
Genes (800): ACAT2 UBE2D3 RIOK1 SLC43A3 DPY30 RPF2 LMNA ZBTB37 CD247 TRA2B MCUR1 CD3G AARS2 TSPAN14 BACH2 FBXO47 AIF1 SLAMF6 NFKBIA FYN FARSB HLA-DQB1 PLCH2 WDR7 RERE ANXA11 ICAM1 SANBR IL7R HES4 METTL25B FLI1 LINS1 PHACTR1 CETN3 NOS1AP NPRL3 PSMD2 LIPA MBD6 HSPE1 PLCL2 KLHL17 DRC5 PTGER4 JARID2 RBM17 SIPA1 IFIT3 ARL5B RHEB ALG8 DLG1 YIPF3 PROSER1 NUP43 PTPRE TMEM68 ABLIM1 FOXO1 DNAJC2 RANBP9 DGKA SLC35D4 RPS6KA2 IFI44 GSPT1 VAV2 TM2D3 IKZF3 JOSD1 ATL3 FKBP14 IMPDH2 REL PDCD4 IL21R OLA1 RBX1 HIVEP2 NARS1 LSM2 FCRLB COPS6 SOCS3 EMG1 CAMK4 BICDL1 FLNC SAMD9 LTB CTNNA2 IFIH1 PSMD5 H2AC6 ERBB3 DPM3 HIF1A PSMD3 DAZAP1 CLEC16A TMED9 RRP12 MSTO1 SENP2 PSMB1 CDC42SE2 CD101 PRPF19 CKS2 ILF3 BCL2L1 RABGGTB RNMT ARHGAP45 RPS26 PSMA4 FHIT PTPN1 IL1R1 SLC50A1 RRAGC ETS1 CYP27B1 TIMELESS ETV3 NOC3L DUSP5 PCIF1 ST7L TRIM22 GPRIN3 GPAM PRKCH CREM RAPGEF6 RIPOR2 EFNA3 PELI2 BLTP3B NEK7 SYNE1 TIFA NUCLEOLIN COMMD9 EHBP1 CDK19 IL18R1 PARK7 CCT7 JAZF1 SHROOM1 CD63 DNMT1 PPP4R4 LRP1 RSPH3 SLC38A6 ADCY7 ACAD10 AHR LY96 MRPL4 FGD3 ORMDL3 TMEM185B AZI2 FKBP3 RPP40 LDHA HMMR TRAF5 SNX10 RAD50 TXNL1 IL4R TBCK DTNBP1 POLR3H CREB1 SOCS1 NGDN DPH2 PXK CTH SERP1 TCP11L2 NABP1 ATXN2 BIRC2 SLC71A1 NAA25 BPNT2 DNAJA2 SINHCAF TNFSF4 HSP90B1 DNAJA1 CDC42EP1 UBLCP1 PPP1CC CD28 ZCCHC4 PRCC PRNP NAPEPLD ZNF276 PNPLA8 KRR1 MRPS7 DNAJC11 GDF9 DUSP10 NUP58 NIN AKNA CYSTM1 BCAS2 TRAF3IP3 EIF1 TMEM245 SDF4 CASP8AP2 TALDO1 NOLC1 DDX1 IFI44L FNIP1 AGFG1 LCP2 TAP1 CACYBP TIMM9 MLLT6 ITGAL ACLY GARS1 TYK2 RTKN2 IRAK4 SUMO4 HIPK1 SLC44A2 ADO UTP4 SCNN1A TXNDC11 SEH1L GPR183 ZNF704 MRPL15 G3BP1 IDI1 ZNF382 C2CD2L IL10RB DYNLT1 PISD CDC50B TP53RK FLOT1 NUMA1 IFITM1 AK2 NFKBIL1 DDX21 C12orf57 IL15RA VPS26B PYM1 SDE2 PRDM2 CD48 PDXP RAB27A NTRK1 TSPAN31 ZNF365 BOLA3 PGAP3 PPM1F HDGF NDUFAF5 BRD2 SOCS4 YWHAZ ANKRD12 COX20 FOXP1 FBXW2 LYAR CNTRL PTGFRN TRMT5 CSTF2T SYT16 ZNHIT6 RXYLT1 FBXL12 LEPROTL1 GLRX3 PFKFB2 IQUB KCTD6 ZFP36L2 TSLIG3A CWC25 TRANK1 USP7 SELPLG CCNL1 STARD3 SYNJ1 PRELID3B UBL5 DUS2 STAT4 NFKB2 ZCCHC24 TAGAP PSMD6 CORO1C NACA TRIM45 VSIR ZC3H7A NRBF2 HDAC2 RARS1 NMD3 APTX XPOT UTS2 RFTN1 FERMT3 IFNAR1 TNFRSF1A NPIPB2 DEXI CKAP2 COX17 DCUN1D5 ABCD2 HNRNPM RALGAPA1 CDCA3 TRPS1 INSIG1 SYNCRIP NXT1 HSPA1L CKAP4 LAMTOR1 TSN B4GALT4 STK17B GRB2 DPEP2 HNRNPK SH2D2A GCH1 NEIL2 ARHGEF3 RMI2 BNIP3 CANX CRYZL1 BRAP H1-2 HLA-G RARA BRPF3 ZNF267 FKBP4 BCCIP ZNF142 ALKBH1 RAD1 HSP90AB1 VARS1 DPAGT1 PREP TAGLN2 THOC7 UBL3 WDR3 SNRPA TSPAN5 CD6 WDR4 H3-3B VTI1B NSUN6 FADD ACTR2 MTFR1 ING4 TMEM254 DCTPP1 FDFT1 NFKB1 CD44 CSF2RB DTD2 METAP1 CD4 CISD1 IL6ST CHD7 METTL13 S1PR5 HIVEP1 SRD5A1 NEK10 CTNNAL1 CYCS CD82 NAPSA USP5 CCNA2 SNRPG TBK1 RPS24 SLC39A9 PRADC1 TMEM126A LONRF1 TMEM64 PLK3 RBPJ CD274 GSR CMC2 ATP6V1D UBR5 PLEKHO1 PRKCQ CENPL PPIP5K2 CMC1 HSPA4 MAPK8 ICA1L PIK3IP1 HTATIP2 TNFAIP3 TFAM TSC22D3 KCP PLEKHB2 SPC24 FAM177A1 IFRD1 PTPN2 ST8SIA4 CCT5 TMEM138 PIK3R3 IFT140 MGAT5 METAP2 DDX6 SSRP1 TUBE1 CEP43 HIBADH ANAPC15 PTP4A1 CFLAR SNX8 TMEM268 FADS2 ACTRT3 PYCR1 C10orf88 MPPE1 SLIRP MYC UAP1 DIMT1 MBIP SLC3A2 RO60 CDKN2D PRDM1 SIRT5 ZFP36L1 IFIT5 CCR7 FAM241A GFM1 GRB7 PTPN6 ARHGAP9 KIF21A TP53BP2 RAD51B TECPR1 CDCA4 MIX23 IFITM3 NUP153 RETREG1 S1PR2 BRI3 HECTD4 GART MAML2 MAPK14 UFM1 CD109 HSPA1A SLC9B2 HDDC2 GCFC2 CLEC2B IL1R2 CDK4 SPNS1 COX7A2 BIRC3 PRDX6 NUBP1 ASPM GNL2 CMSS1 UTP20 IRF4 PUS1 GALM NCOA7 MCAM CEP68 LOC400499 PMAIP1 ATP6V0B ATM KLHL20 HLA-DOA PLCL1 GPR65 NPAT FBXO42 HNRNPF MED19 RCL1 ZFR HKDC1 LCLAT1 ARID5B BHLHE40 AMD1 TMEM204 SERPINB9 PITRM1 DNPEP FOSB CHCHD7 DNAH12 JMJD1C CD84 BCS1L PIKFYVE ATP6V1G3 ZC3H12D TSFM PPIF RABGAP1L YWHAQ TNFSF10 TBP FCMR NSUN2 DERL2 HIKESHI TRIB1 CDK12 MAPK1 WDR12 CARF NDFIP1 UCHL5 RAN SNRPB2 SDF2L1 MSL2 PSMB9 CLN8 DNAJB14 UBE2W ALDH7A1 EGR2 SETD4 VEGFA PI4K2B ACTR3 B4GALNT1 ZNF410 GADD45A SYTL3 CSNK2B GCA SLC4A7 TNS4 SELENOK IL2 IL33R HBP1 CLEC2D PWP1 AKTIP PUS7L ICAM4 VPS50 PIGT PLEKHN1 NCAPD2 PMVK RSL1D1 NFE2 TMEM132A AIRIM NEDD9 OTUD6B MAPK13 MDN1 MYH9 DCTN2 MALT1 LDAH ANKLE2 AHSA1 BCL2L11 AEN RPL27A CD226 CD47 EIF3G TSLIG3B P2RX6 UNK CTDSP2 TVP23A ZBTB7B IPO13 ATP23 GATAD2B TAB2 GIN1 MIEN1 FHL3 MAPK9 NUP35 TTF2 SUB1 CIP2A RDH11 FANCM EIF4E AVIL PSMA2 TAF1D UBAP2L DARS2 ZBTB49 H1-3 NFATC3 ABL2 OSBPL3 WTAP SHMT2 PIK3CA NANP NOL7 GSN IRF1 MIER1 SZRD1 PSMC2 ESF1 H2BC4 RHOH STAG1 CDC20B RLIG1 RAPH1 NDUFB5 COPZ1 GGA3 EIF3M BLTP1 TNFAIP8 INCENP CREB5 CDK6 INSRR UBAC2 PNP HLA-DOB SPRED2 TMEM109 R3HDM2 KBTBD2 DHX9 LRRFIP1 HEATR1 LRRC23 AGAP2 PBXIP1 CDH22 FAAP20 MTPAP CSDE1 MTHFD2 FAM162A CIAO2B MFNG LITAF TIMM10 REV3L STAT1 LTA DYNC2I2 VPS9D1 ZBTB2 ZBTB3 NRAS MPC1 JPT2 FSIP1 CCDC86 LARP1 LASP1 SPATS2L SMARCAD1 SRPRB EFHC1 VRK2 MTMR6 CD5 TRAF1 HMGCS1 GNPDA1 TCF7 NIFK IDH1 PSTK CYTIP VMP1 SPATA25 ZNF239 ATIC ERAL1 DHX37 DCTN6 TOP3B IFI16 ZFYVE26 CWF19L2 TANK MMP9 TRIM21 PFDN6 FLAD1 WDR37 GOT1 SLAMF1 METTL1 ARRDC3 TGS1 ZNFX1 CLIC1 KIAA0319L ALPK1 ELOC DONSON LZTR1 FJX1 FASTKD2 ACBD6 GSK3B PHF19 PTGDR2 INHBC CTLA4 ISG15 NUP155 DDX18 CYP20A1 HLA-DMA ERBB2 DUSP12 SFT2D1 ANKMY2 HEG1 TNFRSF1B PSMC6 RIOK2 SLC45A1 HSPA8

Column: 41467_2020_18180_MOESM3_ESM.xlsx-AI_GENES-GENE_NAME
Caption: We identified 3**1**  Supplementary Data 1
Genes (798): GADD45A TECPR1 RLIG1 CFLAR GOT1 ZNF267 PHF19 LDHA MRPS7 B4GALT4 ICAM4 UTS2 RHOH ZC3H12D SENP2 AKNA TMEM268 ZNF704 CDCA3 SDE2 ANKRD12 BACH2 VRK2 RETREG1 CTDSP2 IRF1 CWC25 TAP1 CREB1 RFTN1 DGKA CTNNA2 MBIP NPRL3 LYAR AEN SNX10 KRR1 FLNC TOP3B AARS2 H2AC6 GSR SYNJ1 WDR3 CACYBP RAD1 JAZF1 ZCCHC24 RPP40 SIRT5 ATM PTGER4 TVP23A NMD3 FCRLB DRC5 FASTKD2 SPATA25 NUBP1 PRKCQ BCL2L11 H1-3 IL33R TRAF1 PRDM1 JMJD1C IL1R2 KCTD6 GSPT1 LCLAT1 SYT16 SANBR FOXO1 NAPSA TNFSF4 DHX9 PSMD2 ABCD2 LMNA AK2 RMI2 LCP2 MYC MRPL15 LRP1 CCR7 IFNAR1 PLCL1 CD82 HES4 PTGDR2 MIEN1 ACLY FADS2 RAB27A CLEC16A ERAL1 HMGCS1 CCT7 CD101 ADCY7 HLA-DOB FOXP1 PLK3 CD28 ACBD6 CEP68 FGD3 VARS1 MPC1 DAZAP1 PIK3R3 ZNF382 SOCS1 NFE2 PLCH2 NUP58 NUP153 DYNC2I2 DUSP12 TUBE1 TSLIG3B THOC7 CD5 ETV3 ATIC KIAA0319L HSPE1 METTL1 SOCS4 SLC9B2 CDC20B ISG15 TRAF3IP3 HBP1 IL21R NEK10 USP5 ETS1 COPZ1 ST7L PXK BCCIP MBD6 SPC24 ABLIM1 GPR65 BRAP DNPEP EIF1 FLOT1 SLC50A1 ILF3 MFNG TSFM NIN RXYLT1 GPAM SMARCAD1 FBXL12 CYTIP FAM241A MAPK14 DYNLT1 VPS50 DONSON CYSTM1 IFIT5 LRRC23 CD84 KLHL20 NDUFAF5 PPP1CC DUSP5 ICAM1 UBL5 TRIM21 TSPAN14 CDK19 ACAT2 CHD7 NDUFB5 MAPK13 NRBF2 HNRNPF FBXO47 CREM TIMM10 ZBTB2 TMEM185B TNFAIP8 ATL3 CDK6 PWP1 CNTRL MPPE1 CMC1 NANP SFT2D1 BLTP1 SOCS3 CD63 EHBP1 NTRK1 RABGAP1L SRD5A1 PRADC1 RDH11 WDR12 IL1R1 HEATR1 NARS1 RABGGTB DNAJB14 CARF ESF1 BHLHE40 ORMDL3 CASP8AP2 RRP12 PELI2 G3BP1 RARS1 ANKLE2 HLA-DOA NSUN6 TP53BP2 NFATC3 PMAIP1 METTL25B ARHGAP45 SYNCRIP TBK1 MIER1 YWHAQ TXNL1 TSC22D3 LZTR1 CYCS BNIP3 BRI3 UBAP2L PCIF1 ZBTB3 WTAP DCTPP1 MMP9 CCDC86 ERBB3 FAM162A FSIP1 RALGAPA1 UBE2W PTPRE RAN PYCR1 ATXN2 ATP6V1G3 NEK7 HSP90AB1 TAF1D FJX1 BICDL1 ZFP36L2 CLEC2D EIF3M AMD1 TALDO1 BIRC3 ZNF365 VSIR CMSS1 CTNNAL1 H3-3B BOLA3 PRNP MGAT5 GPR183 CISD1 TMEM109 IFI16 NPAT PSMB9 RAPGEF6 RSL1D1 CETN3 ANKMY2 STAT4 IFT140 CCNA2 MLLT6 ZNF142 MCUR1 RBX1 TMEM68 HSPA4 PRKCH CD48 ZNHIT6 SLC38A6 SNRPA VEGFA PSMD3 OLA1 RAPH1 COX20 EMG1 AZI2 ZNFX1 RPS24 PPM1F NFKB2 IFI44L NUP43 ZBTB49 CD4 DPH2 TRANK1 C10orf88 DUS2 S1PR5 STAT1 BPNT2 LDAH HLA-DMA MED19 IL15RA HMMR SHROOM1 FERMT3 UTP20 PRCC GNL2 CIP2A CMC2 HTATIP2 LINS1 MAPK9 PRPF19 YWHAZ SRPRB ACTR2 CDK4 NOL7 NEDD9 RAD51B HSPA8 UFM1 NEIL2 DARS2 ALKBH1 AKTIP CD44 FANCM FKBP14 CRYZL1 POLR3H LITAF DIMT1 TAB2 HIKESHI SYNE1 SLAMF6 TNFSF10 TMEM64 GLRX3 ZCCHC4 ARID5B GNPDA1 RNMT PUS1 TMEM254 TNFAIP3 PRDX6 SNRPG DPY30 DCUN1D5 NOS1AP TRPS1 LRRFIP1 HDAC2 UBR5 NUCLEOLIN RARA SUMO4 VPS26B PDCD4 CEP43 UNK CD274 PTGFRN IMPDH2 BIRC2 RCL1 MSL2 USP7 PLEKHO1 NCAPD2 DCTN2 CDC42SE2 OTUD6B PRELID3B FBXO42 SYTL3 COX7A2 ERBB2 PFKFB2 DTD2 GGA3 SLAMF1 FLAD1 MRPL4 PYM1 METAP2 PRDM2 PREP ARL5B PDXP MAML2 ACAD10 DNAH12 CCNL1 ARHGEF3 SLC43A3 AIF1 TMEM132A ATP23 NFKBIA VTI1B MSTO1 BCS1L OSBPL3 GART IL10RB FAAP20 SETD4 PSMB1 PUS7L PLEKHN1 DLG1 NXT1 ICA1L NDFIP1 NUP35 SPRED2 CKAP4 SHMT2 SNX8 CSDE1 TMEM126A NFKBIL1 RAD50 TSN SLC71A1 DUSP10 NRAS NPIPB2 DCTN6 PSMA2 DEXI GCA IL2 IL7R ATP6V1D CD247 IL4R BCL2L1 FLI1 SIPA1 WDR4 CD226 PIK3IP1 PHACTR1 CLIC1 FYN TSPAN31 NAPEPLD IQUB VPS9D1 CKAP2 HIVEP2 BCAS2 TRA2B TNS4 CANX REL RERE KBTBD2 TIMELESS PPIP5K2 GRB7 PPIF PLEKHB2 AIRIM UBE2D3 CD6 S1PR2 ZNF239 GRB2 IDH1 TRAF5 UAP1 ARRDC3 SLC35D4 EFHC1 REV3L ZC3H7A RPL27A ALPK1 FOSB ATP6V0B AHSA1 GDF9 C2CD2L PNP SLIRP TANK TBCK TCF7 ING4 GFM1 TNFRSF1A NOC3L SLC3A2 IFITM1 ZNF410 TMED9 CENPL DDX1 FBXW2 PI4K2B DNAJC11 SLC45A1 RRAGC DNMT1 DTNBP1 RPS26 EIF3G STK17B ZNF276 CIAO2B TAGAP ALDH7A1 YIPF3 UCHL5 ANXA11 ASPM GALM ADO IKZF3 KCP PIKFYVE SCNN1A R3HDM2 HSPA1L RPS6KA2 TSLIG3A IRF4 CLN8 LIPA SAMD9 INCENP CSTF2T PSMC2 LSM2 STAG1 ST8SIA4 VMP1 SPNS1 PLCL2 DHX37 TSPAN5 CSNK2B PNPLA8 PSMA4 MALT1 PTPN2 LONRF1 HSP90B1 PIGT DERL2 NOLC1 SELENOK LAMTOR1 ASB3 HLA-G CTLA4 HIF1A CDC50B CYP20A1 HDGF PITRM1 GATAD2B RIOK2 NAA25 STARD3 CDK12 SEH1L IRAK4 IL18R1 SLC39A9 NGDN TMEM245 NSUN2 TYK2 CSF2RB PISD IFIH1 LTB HSPA1A INSRR HLA-DQB1 RBM17 EFNA3 BRD2 HIBADH HKDC1 MTPAP DDX6 IDI1 METAP1 TMEM138 WDR37 PGAP3 UTP4 SZRD1 JOSD1 AGAP2 NCOA7 GSN ZBTB7B TRIM22 SH2D2A LTA CLEC2B FARSB INSIG1 GSK3B AVIL SSRP1 DDX21 BLTP3B PFDN6 PMVK LEPROTL1 FCMR AHR METTL13 SDF2L1 LASP1 IPO13 PTPN1 RIOK1 PTP4A1 TP53RK ARHGAP9 DNAJA2 UBAC2 DPEP2 EIF4E ALG8 GCFC2 FAM177A1 SELPLG APTX CAMK4 DDX18 ZFYVE26 HDDC2 FKBP4 KLHL17 CDH22 FNIP1 FHIT IFITM3 CREB5 NACA CD109 PTPN6 JARID2 C12orf57 PSMD6 CCT5 NUMA1 CYP27B1 NABP1 UBL3 PIK3CA FDFT1 ANAPC15 SINHCAF RBPJ CDC42EP1 DPM3 ITGAL PSTK MAPK8 SERP1 IFRD1 FADD CHCHD7 HIPK1 PSMC6 RO60 IFI44 TCP11L2 TM2D3 GIN1 DNAJC2 PSMD5 CDCA4 GCH1 NFKB1 CD47 LY96 HECTD4 SPATS2L TIMM9 TRMT5 HEG1 CORO1C MTFR1 ACTR3 TMEM204 VAV2 TFAM MTMR6 RANBP9 IFIT3 MTHFD2 MCAM PARK7 HNRNPM CD3G MYH9 SDF4 HIVEP1 SNRPB2 RTKN2 NIFK TRIB1 INHBC ZFP36L1 FKBP3 GPRIN3 MAPK1 H1-2 COPS6 SOD2 ZBTB37 DPAGT1 ACTRT3 RPF2 ABL2 ZFR TGS1 TAGLN2 TRIM45 TXNDC11 DNAJA1 IL6ST FHL3 RHEB CKS2 CDKN2D LARP1 BRPF3 TBP NUP155 TTF2 CWF19L2 EGR2 P2RX6 COX17 WDR7 COMMD9 B4GALNT1 MIX23 HNRNPK XPOT SUB1 CTH MDN1 AGFG1 PROSER1 PBXIP1 SERPINB9 TIFA SLC4A7 ELOC RSPH3 TNFRSF1B PPP4R4 SLC44A2 RIPOR2 KIF21A UBLCP1

Column: 41467_2020_18180_MOESM3_ESM.xlsx-AI_GENES-ET0_a
Caption: We identified 3**1**  Supplementary Data 1
Genes (798): CDH22 FLAD1 CMC2 PIK3CA TP53RK ABCD2 TBCK ATIC SETD4 YWHAQ CDCA4 VRK2 SHROOM1 TYK2 FAAP20 ZNF142 WDR7 TMED9 SOD2 PPP1CC SERPINB9 CASP8AP2 HEG1 PNP CD28 PWP1 MSTO1 TMEM64 CREM DDX21 BCL2L1 UTS2 NFKB1 JPT2 ICA1L COX20 PELI2 APTX PBXIP1 C12orf57 MGAT5 DGKA PDCD4 RAD1 HSPA1L ZC3H12D CD274 GPR65 GLRX3 LTB LSM2 CWC25 IFI44L TSLIG3B CLIC1 CYP27B1 UTP20 CSDE1 ACTRT3 NUCLEOLIN EIF1 PDXP SOCS1 COMMD9 ST8SIA4 CDKN2D UAP1 ACLY KLHL20 NCOA7 ATXN2 CFLAR HIVEP1 HECTD4 ICAM1 DLG1 PTGDR2 INCENP TGS1 PYM1 BRAP WDR4 TECPR1 ZFYVE26 TNFRSF1B ASB3 VEGFA NAA25 SNRPB2 DDX1 STARD3 PIK3R3 RAD50 SPRED2 FJX1 IRF1 TRANK1 ISG15 NPIPB2 IL6ST RPL27A SNRPG CARF UBE2D3 CNTRL IL7R PLK3 WDR3 PRDX6 SLAMF6 ADCY7 NDUFB5 SEH1L NSUN2 UNK ASPM HIKESHI RNMT SRD5A1 ACTR3 RAPGEF6 KCP TAGAP LYAR PSTK ARHGAP9 IL4R STAT4 TRMT5 CTLA4 PRDM2 RCL1 CDCA3 NTRK1 ANKLE2 TNFRSF1A CTNNA2 RABGAP1L IDH1 KIF21A SELENOK SDF4 CD6 NEIL2 DHX9 MED19 MTPAP COX17 KCTD6 ATP6V1D PRPF19 ZBTB37 NIFK PTPN6 TMEM68 FERMT3 ERBB2 IL1R1 COPS6 PUS7L MYH9 NEK10 TIMM9 LMNA VAV2 TUBE1 MAPK1 SSRP1 NGDN TALDO1 ALKBH1 PLCL1 KRR1 CETN3 ORMDL3 SLC45A1 AVIL CTNNAL1 DNPEP ANAPC15 UBAC2 INHBC PFKFB2 DARS2 AARS2 AHSA1 VSIR METAP2 ARID5B FCMR LINS1 GRB2 PYCR1 CANX IL33R CD226 RBX1 TMEM268 FOXP1 IFI44 TRIB1 FOSB RABGGTB RFTN1 PMAIP1 IL10RB REL STK17B PREP AKTIP ITGAL BIRC2 DYNLT1 BRI3 UBAP2L PARK7 IFIH1 RPS6KA2 ATL3 GGA3 LRP1 TMEM138 CYSTM1 CAMK4 AEN NARS1 CD4 LEPROTL1 EIF3G USP5 PTPRE PPIF PRKCQ TAP1 CIP2A GNPDA1 CKAP4 JARID2 TANK HBP1 NUP35 HMGCS1 ATP6V0B SIPA1 SOCS4 CD247 CMC1 TAB2 NSUN6 ZFP36L1 INSRR LDAH BPNT2 SLC50A1 HSPA4 TAF1D NOC3L H1-3 NFE2 IMPDH2 CWF19L2 IL21R HSPE1 BLTP1 MIER1 PGAP3 COPZ1 LARP1 IFT140 FADD VARS1 GCH1 SPATA25 NFKB2 TAGLN2 NUP58 AKNA HMMR ACBD6 AGFG1 PCIF1 TMEM126A STAG1 PI4K2B FBXO42 H2AC6 INSIG1 TTF2 LRRFIP1 PRNP VPS9D1 PMVK NUP153 CD44 MALT1 SLIRP IQUB KBTBD2 VPS26B CSTF2T UBLCP1 RHOH YWHAZ CCR7 BACH2 RBM17 AMD1 SYT16 NRAS HNRNPM HES4 TBP NOL7 TRIM22 FCRLB WDR12 FLNC CD3G RO60 ANKRD12 RHEB SENP2 SELPLG HNRNPK TMEM132A BNIP3 DCUN1D5 ZCCHC4 PPIP5K2 CTH UBL5 MMP9 TVP23A ILF3 ZBTB49 NABP1 IL18R1 SHMT2 NPAT ZBTB2 DNAJA1 GATAD2B ABLIM1 LCP2 COX7A2 CD63 EFNA3 RANBP9 S1PR5 SYNCRIP NEK7 TSC22D3 DNAH12 PSMA4 SYNE1 TSLIG3A IDI1 AK2 TCP11L2 SH2D2A AGAP2 SOCS3 SLC35D4 CCT7 MTMR6 GART SNRPA ZBTB3 FARSB RERE CACYBP DTD2 TSPAN31 NDFIP1 SERP1 AIF1 LAMTOR1 UBL3 CD82 TMEM254 ZNF410 ACTR2 STAT1 ALDH7A1 FHL3 TBK1 PLEKHN1 FLOT1 DNAJA2 DONSON CLN8 UBR5 TIMELESS TM2D3 RRAGC PRKCH SLC44A2 PTPN1 LONRF1 BHLHE40 RLIG1 ELOC HDGF RPP40 MAPK13 FGD3 C10orf88 ZNF382 CKS2 SPC24 DNMT1 ATM PTPN2 DDX6 IRF4 CD5 SMARCAD1 RALGAPA1 RAD51B GADD45A PPP4R4 SPATS2L JMJD1C FKBP3 ARHGAP45 FBXL12 NACA LCLAT1 SYTL3 WTAP EIF3M IPO13 NOS1AP RAPH1 TIFA CD109 DDX18 CEP68 MYC NIN LY96 PTP4A1 UFM1 TNFAIP3 EMG1 SLC4A7 SLC38A6 ETV3 TRIM21 DCTN6 PXK PNPLA8 MDN1 SLC39A9 DPEP2 NPRL3 CDC42EP1 YIPF3 NOLC1 PHACTR1 RETREG1 DAZAP1 PRCC MAPK9 FHIT IFNAR1 CISD1 RIPOR2 FADS2 MAPK14 OLA1 GSK3B DCTPP1 CYP20A1 RDH11 CREB1 TMEM245 LASP1 HIBADH PSMD2 GCA KLHL17 FYN ZNF704 CLEC16A FOXO1 TNFSF4 PRELID3B HSPA8 PTGFRN METTL13 SYNJ1 IL1R2 AZI2 TMEM109 G3BP1 USP7 MBIP DPH2 DHX37 ZNF239 SNX10 TRAF1 CENPL SUMO4 JOSD1 SPNS1 ADO MRPL15 PSMD5 DNAJC11 CLEC2B IFRD1 DTNBP1 ICAM4 CYTIP NAPEPLD TNS4 HLA-DQB1 RSPH3 GDF9 NDUFAF5 HSP90B1 DPAGT1 ZNF267 ZCCHC24 UCHL5 IL15RA PITRM1 PSMD3 BCCIP IFIT5 PRDM1 EGR2 HSPA1A NANP GNL2 CCNL1 PISD PRADC1 XPOT PSMD6 METAP1 SLC71A1 NUP43 ANXA11 METTL25B H1-2 FBXO47 CDC42SE2 FAM241A THOC7 MCUR1 ARL5B BCAS2 NMD3 TMEM204 CEP43 TRAF5 UBE2W KIAA0319L RPS26 CCDC86 HDAC2 PPM1F ZFP36L2 VPS50 RPS24 LIPA SAMD9 R3HDM2 CHD7 SLAMF1 DRC5 TSFM ACAT2 NEDD9 GSPT1 ZFR NUP155 TNFSF10 GALM PIK3IP1 IFI16 POLR3H B4GALT4 RAB27A EFHC1 SLC3A2 CYCS BCS1L CD48 FKBP14 TOP3B NFKBIL1 LDHA SNX8 ARRDC3 LZTR1 TSPAN5 RMI2 LTA MAML2 ZNFX1 TNFAIP8 HKDC1 FNIP1 CREB5 CDC20B RBPJ GSN MRPS7 NFATC3 SCNN1A ZC3H7A BRPF3 DNAJC2 RIOK1 CKAP2 TMEM185B IRAK4 CHCHD7 PSMB9 FAM162A RAN TCF7 CD101 TRPS1 MBD6 DUSP10 ALG8 SZRD1 NUBP1 NCAPD2 MLLT6 TFAM CTDSP2 CCNA2 ACAD10 PSMA2 DNAJB14 DUSP12 GFM1 SFT2D1 CLEC2D CMSS1 GPRIN3 PUS1 ETS1 HTATIP2 NUMA1 PFDN6 GPAM RTKN2 BOLA3 DIMT1 RARA SRPRB JAZF1 LITAF CDK19 SANBR SDE2 FAM177A1 PLCH2 CDC50B PSMB1 HLA-G CCT5 H3-3B HNRNPF PROSER1 MFNG NFKBIA RRP12 ZBTB7B FLI1 RIOK2 SDF2L1 HLA-DOA EIF4E ING4 S1PR2 ZNF276 TIMM10 GRB7 TP53BP2 CD84 CRYZL1 ERBB3 RXYLT1 CSNK2B FBXW2 BRD2 RARS1 NAPSA IKZF3 ATP6V1G3 GPR183 RSL1D1 ATP23 SUB1 MRPL4 MIX23 PLEKHB2 DERL2 TXNDC11 CORO1C VMP1 PIKFYVE REV3L FANCM TXNL1 TSN DPM3 IL2 PLEKHO1 P2RX6 CDK4 ALPK1 ABL2 ZNF365 B4GALNT1 CIAO2B TRIM45 MTHFD2 BICDL1 BIRC3 HEATR1 TRA2B BCL2L11 MAPK8 DCTN2 FASTKD2 PIGT LRRC23 GSR HLA-DMA HLA-DOB FKBP4 NXT1 SLC9B2 SIRT5 HSP90AB1 HDDC2 MPPE1 GOT1 PSMC2 DPY30 PTGER4 ZNHIT6 FSIP1 PLCL2 MTFR1 ESF1 OTUD6B NRBF2 MIEN1 UTP4 IFITM1 CDK6 ANKMY2 RPF2 DUS2 IFITM3 CDK12 CD47 GIN1 ERAL1 HIVEP2 OSBPL3 PHF19 CSF2RB TRAF3IP3 DEXI IFIT3 DUSP5 ST7L MPC1 WDR37 METTL1 GCFC2 AHR SINHCAF ARHGEF3 TSPAN14 HIF1A AIRIM EHBP1 VTI1B HIPK1 SLC43A3 FDFT1 C2CD2L MSL2 BLTP3B PSMC6 DYNC2I2

Column: 41467_2020_18180_MOESM4_ESM.xlsx-ALL_DATA-ADDING_GENES_THROUGH_INTERACTIONS_300KB
Caption: open regions of chromatin, as expected. The strongest enrichment was observed at 4 and **2**  Supplementary Data 2
Genes (16): BLTP1 MCUR1 R3HDM2 NEK10 KCTD6 LASP1 ATP6V1G3 MFNG RBM17 PTGFRN LCLAT1 BCL2L11 MAPK13 MYC FOXO1 COMMD9

Column: 41467_2020_18180_MOESM4_ESM.xlsx-ALL_DATA-ENSG
Caption: open regions of chromatin, as expected. The strongest enrichment was observed at 4 and **2**  Supplementary Data 2
Genes (133): GNPDA2 DNAH12 NEDD9 SEH1L CDK6 PSMD3 RBPJ ATL3 COMMD9 R3HDM2 ATP6V1G3 DDX6 HDAC2 TPD52 FOXO1 TRANK1 ARHGEF3 DYNLT1 CHCHD7 SLC4A7 FHIT SAMD9 HSPA8 SYT16 SZRD1 YWHAQ PLCL2 CSF2RB FERMT3 DPAGT1 CD5 WDR7 PIK3CA CD101 WTAP CKS2 C2CD2L CMC1 VRK2 CCDC86 KCTD6 NIFK PTP4A1 MYC TRIM45 CD6 VEGFA PXK MAPK14 PREP RPS6KA2 PRPF19 TRAF3IP3 IL1R1 RNMT PTGFRN MFNG PTPN2 TSLIG3A SYTL3 IDI1 PLEKHB2 WDR37 PRADC1 ZCCHC4 HNRNPK TMEM109 TTF2 PTGDR2 P2RX6 VPS50 FBXO42 DRC5 PSMD5 RBM17 AARS2 CWF19L2 MAPK13 TMEM138 HIF1A CDH22 RAB27A GSN JARID2 MPPE1 CMSS1 NEK10 FBXO47 SIRT5 MMP9 ASPM TMEM245 CCT7 ANKRD12 ZFP36L1 IRF4 AKNA FJX1 CEP68 THOC7 DPY30 LINS1 AEN HLA-DQB1 SELENOK FGD3 BLTP1 IL6ST CDC42EP1 TSN PRDM1 TP53BP2 MCUR1 ERBB2 DTNBP1 FBXW2 CDC50B CYTIP GALM SDF2L1 CTNNAL1 CNTRL IKZF3 TSLIG3B BCL2L11 FSIP1 HLA-DOA RANBP9 PRKCH CISD1 LASP1 LCLAT1 PSMD6

Column: 41467_2020_18180_MOESM4_ESM.xlsx-ALL_DATA-GENE_NAME
Caption: open regions of chromatin, as expected. The strongest enrichment was observed at 4 and **2**  Supplementary Data 2
Genes (134): CMC1 MCUR1 HNRNPK MAPK14 SOD2 CTNNAL1 IDI1 CCDC86 CCT7 CD101 TSLIG3A AKNA CNTRL YWHAQ TPD52 DYNLT1 CKS2 PTP4A1 PLEKHB2 SLC4A7 HSPA8 FSIP1 GNPDA2 PRADC1 CYTIP AARS2 PIK3CA RNMT MAPK13 TMEM245 ATP6V1G3 TRIM45 MPPE1 CSF2RB PRDM1 TRANK1 FBXW2 ARHGEF3 DRC5 NIFK CWF19L2 SYTL3 AEN TSLIG3B SYT16 PREP PRPF19 RPS6KA2 ZFP36L1 CHCHD7 PRKCH VEGFA IKZF3 PTGFRN VPS50 CEP68 PSMD5 GALM CMSS1 MFNG KCTD6 MYC PLCL2 JARID2 FJX1 DTNBP1 FOXO1 LINS1 TP53BP2 CD6 SELENOK ZCCHC4 PSMD3 FGD3 CDC50B RANBP9 COMMD9 RBM17 DPAGT1 FBXO47 HLA-DOA PSMD6 C2CD2L IL1R1 DPY30 CDH22 CD5 HLA-DQB1 TTF2 DNAH12 SIRT5 HDAC2 R3HDM2 THOC7 GSN IRF4 VRK2 WTAP BCL2L11 RBPJ LASP1 DDX6 WDR7 CDC42EP1 RAB27A SAMD9 CISD1 IL6ST TMEM109 ANKRD12 BLTP1 SZRD1 PXK NEDD9 P2RX6 PTPN2 ASPM SDF2L1 WDR37 TSN FERMT3 CDK6 TMEM138 LCLAT1 SEH1L PTGDR2 ATL3 HIF1A ERBB2 FHIT MMP9 NEK10 FBXO42 TRAF3IP3

Column: 41467_2020_18180_MOESM4_ESM.xlsx-Summary-ADDING_GENES_THROUGH_INTERACTIONS_300KB
Caption: open regions of chromatin, as expected. The strongest enrichment was observed at 4 and **2**  Supplementary Data 2
Genes (17): BLTP1 MYC MAPK13 IL6ST ATP6V1G3 KCTD6 PTGFRN DGKA NEK10 RBM17 FOXO1 BCL2L11 MCUR1 COMMD9 MFNG LASP1 LCLAT1

Column: 41467_2020_18180_MOESM4_ESM.xlsx-genes-interacting__GENE_NAME
Caption: open regions of chromatin, as expected. The strongest enrichment was observed at 4 and **2**  Supplementary Data 2
Genes (140): CYTIP CD101 CKS2 FERMT3 SAMD9 HIF1A TMEM245 PRDM1 SYTL3 GNPDA2 IL1R1 VRK2 SELENOK CWF19L2 LINS1 PRADC1 ATL3 KANSL2 TSLIG3B MPPE1 GALM MYC NEK10 VEGFA CMSS1 SDF2L1 PXK AARS2 MMP9 MFNG AEN WDR37 DPY30 FHIT AVIL JARID2 TP53BP2 BLTP1 PRKCH FBXO47 HLA-DOA COMMD9 TMEM109 PSMD6 DDX6 IL6ST TPD52 ING4 HNRNPK DYNLT1 NIFK IDI1 RBPJ TMEM138 PTPN2 HSPA8 ATP6V1G3 HDAC2 CSF2RB SOD2 DGKA P2RX6 THOC7 SLC4A7 SEH1L CMC1 BCL2L11 ZCCHC4 RPS6KA2 ARHGEF3 CDC42EP1 COPZ1 RAB27A VPS50 YWHAQ DRC5 SZRD1 RANBP9 WDR7 PRPF19 MAPK13 TRIM45 FGD3 PLCL2 PTP4A1 RBM17 FBXO42 IKZF3 CDK6 TRANK1 DNAH12 CTNNAL1 LCLAT1 MCUR1 CD5 CISD1 DPAGT1 SIRT5 ACRBP LASP1 AKNA PIK3CA DTNBP1 PTGFRN PLEKHB2 SYT16 R3HDM2 TSLIG3A PSMD5 TRAF3IP3 IRF4 RNMT TSN CDH22 HLA-DQB1 GSN PSMD3 ERBB2 CNTRL FSIP1 FJX1 CHCHD7 NEDD9 KCTD6 CS C2CD2L CEP68 FOXO1 FBXW2 WTAP MAPK14 ANKRD12 CCDC86 PTGDR2 CDC50B ASPM PREP CD6 CCT7 TTF2

Column: 41467_2020_18180_MOESM4_ESM.xlsx-genes-Interacting_GENE_NAME_eqtl_region
Caption: open regions of chromatin, as expected. The strongest enrichment was observed at 4 and **2**  Supplementary Data 2
Genes (55): CD6 TMEM109 MPPE1 SELENOK AKNA CKS2 NEK10 WTAP CTNNAL1 PSMD6 ERBB2 HIF1A FBXW2 IKZF3 PTGDR2 CNTRL PRKCH PRPF19 RNMT IL6ST CD5 AARS2 PXK PTPN2 ARHGEF3 SLC4A7 VPS50 CDC50B CCDC86 SYT16 SEH1L CDK6 ANKRD12 SOD2 DRC5 DDX6 CHCHD7 TMEM245 SAMD9 KCTD6 TPD52 PLCL2 GSN FHIT VEGFA DPAGT1 THOC7 PSMD3 DNAH12 IRF4 WDR7 FGD3 PSMD5 HNRNPK C2CD2L

Column: 41467_2020_18180_MOESM4_ESM.xlsx-genes-Reported_genes
Caption: open regions of chromatin, as expected. The strongest enrichment was observed at 4 and **2**  Supplementary Data 2
Genes (73): ETV7 ANKRD55 GSDMB IL21 CDK12 CD28 UBE2L3 CDK2 EOMES CD83 ERBB3 ICOS PMEL RAG2 DGKA PPP1R1B DNASE1L3 CCR6 CTLA4 TCAP GSDMA LRRC3C PA2G4 TPD52 IL6ST CSF3 PNMT VPS37C IL2 PXK NEUROD2 HLA-DRB1 PRKCH RAB5B STAC2 RASGRP1 ADAD1 IKZF4 REL PTPRC COG6 ERBB2 CD5 ORMDL3 MMP9 PTPN2 TAGAP STARD3 CDK6 ABHD6 RPS26 TNFRSF14 TRAF1 TRAF6 NCOA5 IL31RA TEC SUOX YDJC MIEN1 CD40 NFKBIE CXCR5 RAG1 MED1 LBH C5 ZPBP2 DDX6 PXT1 MMEL1 IKZF3 PGAP3

Column: 41467_2020_18180_MOESM4_ESM.xlsx-genes-Eqtl_gene
Caption: open regions of chromatin, as expected. The strongest enrichment was observed at 4 and **2**  Supplementary Data 2
Genes (72): RPS6KA2 PRPF31 GSDMA ORMDL3 RPP14 TREH GATAD1 REL IL6ST PRXL2B EOMES TAGAP PPP1R1B RNF182 CD40 TEC TRAF1 PSMD3 ZPBP2 COQ10A ANKRD55 IKZF3 CD28 ZC3H10 CCDC116 TPD52 ETV7 LBH CCR6 C5 ERBB2 YDJC DRC5 STAT2 RNASET2 TTC34 CDK5RAP2 TNFRSF14 FBXW2 CTLA4 PUS10 COG6 PNMT PGAP3 PXK PDHB GSN PHF19 NFXL1 MEGF9 MYL6B RAB14 CDK6 RASGRP1 TMEM151B MMEL1 CDK12 FBXL20 CNTRL CD5 USP34 PRR5L AFDN SUOX KCTD20 UBE2L3 PMEL RPS26 ANXA5 IKZF4 GSDMB PTPRC

Column: 41467_2020_18180_MOESM4_ESM.xlsx-eQTL_LOCI-GENE_NAME
Caption: open regions of chromatin, as expected. The strongest enrichment was observed at 4 and **2**  Supplementary Data 2
Genes (124): SZRD1 IRF4 SAMD9 VPS50 RPS6KA2 PIK3CA PRKCH DDX6 MPPE1 CD5 DYNLT1 PSMD5 TSLIG3A AVIL THOC7 NEK10 IL6ST SOD2 RAB27A TPD52 FBXO42 PTPN2 TRAF3IP3 CTNNAL1 PTP4A1 CDK6 FBXO47 HDAC2 TMEM109 HSPA8 CEP68 DGKA FGD3 ARHGEF3 TP53BP2 FERMT3 WDR7 AARS2 FOXO1 SYTL3 PRPF19 CD6 SYT16 DNAH12 VEGFA GALM TRANK1 IL1R1 COPZ1 DTNBP1 KCTD6 TMEM245 R3HDM2 HIF1A TMEM138 SLC4A7 FSIP1 FHIT CMSS1 PTGDR2 HLA-DQB1 GSN COMMD9 CCT7 HNRNPK SDF2L1 AEN RANBP9 FBXW2 CYTIP CMC1 WTAP MAPK13 TSLIG3B CHCHD7 RNMT DPAGT1 PXK BLTP1 MMP9 KANSL2 SEH1L SIRT5 ANKRD12 CCDC86 PSMD3 AKNA SELENOK ATP6V1G3 LINS1 DRC5 LCLAT1 PLEKHB2 IKZF3 JARID2 HLA-DOA CS PRADC1 CDH22 MCUR1 VRK2 P2RX6 CKS2 YWHAQ GNPDA2 DPY30 CDC50B ATL3 CWF19L2 NEDD9 CDC42EP1 ASPM LASP1 ING4 NIFK TSN C2CD2L PLCL2 FJX1 ERBB2 CNTRL ACRBP MAPK14 PSMD6

Column: 41467_2020_18180_MOESM4_ESM.xlsx-INTERACTION_WITH_ASSIGNED_GENE-GENE_NAME
Caption: open regions of chromatin, as expected. The strongest enrichment was observed at 4 and **2**  Supplementary Data 2
Genes (48): RBPJ C2CD2L IKZF3 CD6 SYT16 TPD52 WDR7 CDC50B PTGDR2 MPPE1 SEH1L PSMD6 MYC HIF1A THOC7 HSPA8 PLCL2 RNMT DPAGT1 CCDC86 HLA-DOA NEK10 HLA-DQB1 ARHGEF3 PSMD3 FERMT3 KCTD6 SAMD9 CDK6 DNAH12 DDX6 FHIT ANKRD12 PRKCH PRPF19 VPS50 CHCHD7 SELENOK TMEM138 PXK SLC4A7 PTPN2 ERBB2 CD5 PRDM1 HDAC2 IL6ST TMEM109

Column: 41467_2020_18180_MOESM4_ESM.xlsx-Add_genes_through_interactions-ADDING_GENES_THROUGH_INTERACTIONS_300KB
Caption: open regions of chromatin, as expected. The strongest enrichment was observed at 4 and **2**  Supplementary Data 2
Genes (16): COMMD9 LASP1 BCL2L11 DGKA LCLAT1 MFNG NEK10 ATP6V1G3 MYC BLTP1 FOXO1 MCUR1 MAPK13 RBM17 PTGFRN KCTD6

Column: 41467_2020_18180_MOESM4_ESM.xlsx-Add_genes_through_interactions-Reported_genes
Caption: open regions of chromatin, as expected. The strongest enrichment was observed at 4 and **2**  Supplementary Data 2
Genes (12): CDK2 MED1 PRKCQ LBH COG6 RASGRP1 CCR6 IL2RB EOMES CD83 NFKBIE CD2
